Paper: PMC9194858
Gene lists read by software from the paper's tables and supplementary files (Rummagene). Names were converted to human gene symbols, whatever the organism studied; row order is not kept.

Column: Table_6.DOCX-0-Associated_gene
Caption: an Affymetrix Axiom array, which covers 836,727 SNPs (Figures 3, 4, Supplementary Figure 1, **Supplementary Table 6**)  Click here for additional data file
Genes (62): ACO1 ACOT2 ADARB2 ANKRD31 BCHE BTN3A2 CALCRL CDH4 CHN2 CHRM3 CMIP DDR1 DNAJC10 DOCK3 EFCC1 FBXL17 FGF9 FRMD1 GAB2 GALNT10 GNPDA2 GPAM GRIA4 HLA-G HS6ST1 HTR1E KLHL25 LAMA2 LOXL1 LPP MAP1LC3C MAP3K7 NOX4 NR4A2 NSG2 ONECUT1 OR4A47 PCBD1 PCDH9 PIP4K2A PSIP1 PTCH1 PTPN12 PTPRS SIX1 SLCO1C1 SMARCA2 SNX29 SPATA31C2 SPATA7 SPPL3 ST7 STAU2 SULF2 TBL1XR1 TMCO5A TRIM29 TRPS1 VPS41 XKR9 ZBTB20 ZC3H18
